Paper: PMC13795001
Source: Rummagene, which extracts columns of genes from supplementary tables. Genes are given as human symbols even where the study used another organism, and not in the table's order.

Column: 12864_2026_13282_MOESM1_ESM.xlsx-Supplementary_table_1-Unnamed_6
Genes (34): ALDH4A1, CFLAR, CNR2, COL4A2, CYP24A1, DCC, ERAP2, ETS1, EXOSC3, EYS, GABRA5, GLP1R, GPAM, GRM7, IRS2, LTBP1, MAGEB18, MCM3AP, MEFV, MUC5B, MYH14, NKX2-3, OCA2, PARL, PKD1L1, PON3, PSCA, PZP, RECQL4, RIPK4, TDRD7, TRPV3, TSHZ1, ZNF480

Column: 12864_2026_13282_MOESM1_ESM.xlsx-Supplementary_table_1-Unnamed_7
Genes (29): ALDH4A1, CFLAR, CNR2, COL4A2, CYP24A1, DCC, ETS1, EYS, GABRA5, GLP1R, GPAM, GRM7, IRS2, LTBP1, MCM3AP, MEFV, MUC5B, MYH14, NKX2-3, OCA2, PKD1L1, PON3, PSCA, PZP, RECQL4, RIPK4, TDRD7, TRPV3, TSHZ1

Column: 12864_2026_13282_MOESM1_ESM.xlsx-Supplementary_table_4-Unnamed_2
Genes (33): AKAP6, ALDH4A1, CFLAR, CNR2, COL4A2, CYP24A1, DCC, ETS1, EXOSC3, EYS, GABRA5, GLP1R, GPAM, GRM7, IRS2, LTBP1, MAGEB18, MCM3AP, MEFV, MUC5B, MYH14, NKX2-3, OCA2, PARL, PKD1L1, PON3, PSCA, PZP, RECQL4, RIPK4, TDRD7, TRPV3, TSHZ1
